Paper: PMC8625496
Source: Rummagene, which extracts columns of genes from supplementary tables. Genes are given as human symbols even where the study used another organism, and not in the table's order.

Column: ijms-22-12283.nxml--Human_Cytokine_Array_G5
Genes (10): CCL13, CCL17, CXCL5, FGF6, IGFBP1, IL13, IL6, LIF, NTF4, TIMP1

Column: ijms-22-12283.nxml--Unnamed_1
Genes (9): BDNF, CSF1, CSF3, FGF7, HGF, IL15, IL2, IL7, TNFSF14
